Paper: PMC11587607
Source: Rummagene, which extracts columns of genes from supplementary tables. Genes are given as human symbols even where the study used another organism, and not in the table's order.

Column: 12943_2024_2173_MOESM2_ESM.xlsx-Supp_Table_5-Unnamed_1; 12943_2024_2173_MOESM2_ESM.xlsx-Supp_Table_6-Unnamed_1
Genes (10): FBXW7 KRAS PCBP1 PIK3CA RNF43 SMAD3 SMAD4 SOX9 TCF7L2 TP53
